Source: Rummagene, which extracts columns of genes from supplementary tables. Genes are given as human symbols even where the study used another organism, and not in the table's order.

Genes (1581): AATF, ABCA2, ABCC5, ABCC6, ABCE1, ABHD1, ABHD10, ABHD11, ABHD15, ABHD6, ABITRAM, ABL2, ABO, ABRACL, ABT1, ACAA1, ACACB, ACADL, ACADM, ACBD5, ACKR1, ACKR3, ACKR5, ACOT4, ACOX1, ACP5, ACRV1, ACSF2, ACSL1, ACSL6, ACSS1, ACTRT3, ADA2, ADAD2, ADAM19, ADAMTS17, ADAMTS4, ADAMTS9, ADGRD1, ADGRF5, ADGRL4, ADM, ADRA1A, ADRB2, ADSS2, AEBP2, AFF4, AGO3, AGTR1, AIF1L, AKR1B1, AKR1B10, AKR1D1, ALDH1A1, ALDH1A2, ALDH1L1, ALDH5A1, ALDOB, ALG2, ALG9, ALKBH3, ALPK2, ALPK3, ALPL, ALYREF, AMACR, AMHR2, AMN, AMPD1, AMT, AMZ2, ANGEL1, ANKRD33B, ANKRD55, ANO1, ANO3, ANO6, ANP32B, AOAH, AP2A2, APBB1IP, APOA5, APOL5, ARF1, ARFGAP2, ARHGDIA, ARHGEF10, ARHGEF33, ARID4A, ARL4C, ARL5B, ARL6IP5, ARMCX5, ARPC5L, ARRDC3, ASNS, ASPDH, ASTE1, ATAD2B, ATAD3A, ATF7, ATF7IP, ATG13, ATG3, ATG4C, ATP10A, ATP2B4, ATRNL1, ATXN1, AURKAIP1, B3GALT6, BAAT, BAG1, BAIAP2, BAMBI, BBS10, BBS9, BCAT1, BCL2L1, BCL2L2-PABPN1, BCL3, BDH2, BET1, BHLHE40, BHMT2, BIN3, BIRC5, BIVM, BLOC1S4, BLTP1, BMP8A, BOLA2-SMG1P6, BOP1, BPNT1, BPTF, BRIX1, BTBD19, BTG3, BTNL9, BUB1, BUB1B, BUD23, C11orf96, C11orf98, C19orf73, C1GALT1C1, C1S, C1orf116, C1orf162, C20orf202, C2CD4A, C3orf85, C4orf33, CA5B, CABP7, CALCRL, CALU, CAMKK2, CARMIL3, CAT, CAV2, CAVIN2, CBLC, CBX2, CBX5, CCDC125, CCDC15, CCDC32, CCDC74A, CCDC85B, CCDC9, CCL14, CCL2, CCL23, CCN4, CCNA2, CCNB2, CCNE2, CCNG1, CCNG2, CCNH, CCNL1, CCSER2, CD163L1, CD300LG, CD36, CD63, CD72, CD79B, CD86, CDC25C, CDC37, CDC42EP1, CDC42EP2, CDC42SE2, CDCA3, CDH13, CDK1, CDK16, CDK5RAP1, CDK6, CDK7, CDK9, CEACAM21, CENPB, CENPK, CENPV, CEP112, CEP250, CEP295, CES3, CFAP251, CFAP298, CFAP45, CFAP61, CFAP74, CH25H, CHCHD7, CHD1L, CHD2, CHD6, CHMP2B, CHMP4B, CHRAC1, CHRDL2, CHRNA4, CHST15, CHST9, CIB1, CILP, CISH, CITED1, CKAP2, CKAP2L, CKAP4, CLASP1, CLCN4, CLDN8, CLEC18A, CLEC1B, CLEC4G, CLEC4M, CLIC2, CLOCK, CLTB, CLYBL, CMBL, CNBD2, CNDP1, CNKSR3, CNTN3, CNTNAP2, COL4A5, COL5A3, COPS3, CORO2B, CORO7-PAM16, CPB1, CPED1, CPLX2, CPQ, CPS1, CPVL, CREB3, CREB3L1, CRELD2, CREM, CRHBP, CRISP3, CRX, CRYAB, CSGALNACT2, CSKMT, CSNK1D, CSNK1G2, CSRNP1, CSRNP3, CST7, CTAGE8, CTH, CTNNAL1, CTSH, CUL7, CXADR, CYFIP2, CYP26A1, CYP2A6, CYP2A7, CYP2B6, CYP2C9, CYP2J2, CYP2R1, CYP39A1, CYP46A1, CYP4A11, CYP4F12, DAB2, DAG1, DAPK1, DAZAP1, DBH, DCAF13, DCDC1, DCST2, DCTN6, DDI2, DDX28, DDX56, DDX60L, DENND4C, DEPP1, DERL2, DGLUCY, DGUOK, DHFR, DHRS13, DHRS4L2, DHTKD1, DHX32, DIMT1, DIO3, DIS3L, DKC1, DLG1, DLG4, DLGAP5, DMC1, DMGDH, DMRTC1B, DNAJB11, DNAJB12, DNAJC1, DNAJC12, DNAJC5B, DNASE1L3, DNTTIP1, DOCK10, DOLK, DOP1B, DPEP3, DPF3, DPH2, DPM2, DPP4, DPYSL4, DRAM1, DRC8, DTNA, DUS3L, DUSP1, DUSP23, DUT, DYNLT1, DYNLT5, DZIP3, ECHDC1, ECHS1, EDA, EDF1, EEF1A2, EEF1D, EEF2KMT, EEIG1, EFCAB13, EFCAB7, EFNB3, EHD3, EHD4, EHHADH, EHMT2, EIF1AX, EIF1AY, EIF1B, EIF2AK2, EIF2B2, EIF2S1, EIF3B, EIF3I, EIF3M, EIF4A1, EIF4A3, EIF5A, EIF5A2, EIF5AL1, EIF6, ELF3, ELFN2, ELMOD2, ELOB, ELOC, EMC4, EMC7, EMCN, EMG1, ENO1, ENO3, ENTPD5, ENTPD8, EPB41, EPB41L4A, EPHA4, EPHB1, EPOP, ERAP2, ERAS, ERG28, ERH, ERI2, ERICH5, ERMP1, ERVFRD-1, ESPL1, ESPN, ESRRG, ESS2, ETF1, ETFDH, ETNK2, ETS2, EVI2A, EVPLL, EWSR1, EXD2, EXOC3L1, EXOC3L2, EXOSC2, EXOSC4, EXOSC7, EYA2, F11, F12, F2R, F2RL2, F5, F8, FAABTP, FAAP20, FABP1, FABP4, FADD, FAH, FAM120C, FAM135A, FAM171A2, FAM187A, FAM50A, FAM89A, FASTKD4, FBL, FBP1, FBXO44, FBXW2, FBXW5, FCGR2B, FCGR2C, FCGR3A, FCRL3, FCRL6, FDFT1, FGD6, FGF2, FGFR3, FGFR4, FHIP1A, FHL2, FICD, FIG4, FIZ1, FJX1, FKBP1B, FKBP3, FKBP9, FLNC, FNIP2, FOSL2, FOXK1, FOXM1, FOXN4, FPGS, FREM2, FRG1, FRK, FRMD6, FRMD8, FRRS1, FTCDNL1, FTSJ1, FUS, G0S2, G6PC1, G6PC2, GAA, GABRB3, GABRE, GADD45B, GADD45G, GADD45GIP1, GAL3ST2, GALNT14, GALT, GASK1A, GATA6, GCOM1, GDA, GDF3, GDPD1, GFAP, GFPT2, GIMAP1, GIMAP2, GIMAP5, GIN1, GJC3, GLDC, GLTP, GM2A, GMDS, GNB2, GNG12, GNG5, GNGT2, GNL3, GOLGA7, GOT2, GPAM, GPATCH11, GPATCH4, GPM6A, GPR135, GPR137C, GPR153, GPR160, GPR84, GPX8, GRAMD1A, GRAMD1C, GRAMD4, GRAP, GREB1, GREM2, GRINA, GRWD1, GSAP, GSDMB, GSTA1, GSTA2, GTF2B, GTF2F1, GTF2I, GTPBP1, GTPBP2, GUCA2B, GYG1, H1-0, H1-10, HAAO, HADHA, HADHB, HAMP, HAO1, HDC, HDDC2, HDHD3, HECTD1, HECW2, HELZ, HEMK2, HERC1, HES1, HEXB, HFE, HGFAC, HILPDA, HM13, HMG20A, HMGA2, HMGB3, HMGCS2, HMMR, HNRNPA1L2, HNRNPAB, HNRNPD, HNRNPDL, HNRNPM, HNRNPU, HOGA1, HOMER1, HOOK3, HOXB7, HPD, HPGD, HPS3, HPSE, HS3ST2, HSD17B3, HSD17B4, HSDL2, HSF4, HSFX2, HSPA1L, HVCN1, ICAM1, IDH1, IER3, IFIH1, IFIT2, IFIT3, IFITM1, IFITM2, IFITM3, IFT172, IFT43, IFT57, IGFALS, IGFBP2, IGIP, IGSF10, IKBIP, IKZF3, IL10RA, IL11, IL11RA, IL13RA2, IL15RA, IL18BP, IL1B, IL1RN, IL20RB, IL33, IL33R, ILDR2, ILF3, IMPA1, IMPG2, INHA, INPP4A, INTS2, INVS, IRAG2, IRAK1, IRF2BPL, IRF4, IRX3, ISCU, ITGAD, ITGB2, ITGB3BP, ITGB7, ITPA, ITPRIPL2, IVD, IYD, JMJD8, JPH1, KANK4, KANSL1L, KATNAL1, KCNAB2, KCND2, KCNE3, KCNE4, KCNH7, KCNK1, KCNK13, KCNK5, KCNMA1, KCNMB3, KCTD1, KCTD14, KDM2A, KDM5D, KDR, KIAA1549, KIF14, KIF20A, KIRREL1, KLB, KLF12, KLHDC10, KLHL32, KLHL36, KLHL6, KLRD1, KLRG1, KRAS, KRT23, KRTAP5-2, KRTCAP3, L2HGDH, LAMP1, LANCL1, LANCL2, LARGE1, LBHD1, LCMT2, LDLRAD2, LEAP2, LENG9, LGALS3BP, LGALS4, LHX9, LILRB5, LIME1, LIN54, LIPA, LNPK, LOC102724594, LPIN1, LRATD1, LRP2, LRP6, LRRC28, LRRC3, LRRC56, LRRC59, LRRD1, LRRFIP1, LRRK2, LSM2, LSM8, LTA4H, LTBP1, LTV1, LYAR, LYPD2, LYRM1, LYVE1, M6PR, MAB21L3, MAB21L4, MACROD2, MACROH2A2, MAD1L1, MAD2L1, MAF, MAFF, MAFK, MAGOH, MAN1C1, MANBA, MAP1LC3B2, MAP2K2, MAP2K6, MAP3K1, MAP3K21, MAP3K4, MAP3K8, MAP4K2, MAPK8, MAPKAPK5, MARK4, MARS2, MATR3, MBOAT4, MCMBP, MDM4, ME1, MEA1, MED30, MED6, MED7, MED8, MED9, MEGF9, MELK, MERTK, METTL1, MGME1, MICAL3, MICALL1, MIDN, MIF, MLANA, MLH3, MLIP, MLXIP, MME, MNT, MOB4, MOBP, MOCS1, MOGAT2, MOSPD2, MPDZ, MPHOSPH10, MPND, MPPE1, MPPED1, MPZL2, MRAS, MRC1, MRO, MRPL15, MRPL20, MRPL32, MRPL36, MRPL50, MRPL54, MRTO4, MS4A4A, MS4A6A, MS4A7, MSH3, MSMO1, MSR1, MSTO1, MT1A, MT1B, MT1E, MT1G, MT1M, MT1X, MT2A, MTFP1, MTPAP, MYC, MYCBP2, MYLK, MYO10, MYO19, MYO7A, MYOM2, MYT1, MZT2A, NAGA, NAMPT, NANOS1, NANS, NAT1, NBPF12, NBPF26, NBPF3, NCAPD2, NCMAP, NCOR1, NDC80, NDRG3, NDUFAF2, NDUFV3, NEBL, NEIL3, NEMP1, NEURL3, NF2, NFATC2, NFATC3, NFE2L1, NFKB2, NFKBIB, NGDN, NHLRC3, NHP2, NHSL3, NIF3L1, NIFK, NIP7, NIPA2, NIPAL2, NIPSNAP3A, NIT2, NKD2, NKPD1, NKX3-1, NLRP11, NNT, NOC2L, NOC4L, NOL4, NOL6, NOL7, NOP16, NOP2, NOP58, NPBWR1, NPIPA5, NPL, NPM1, NPM3, NPR2, NPTX2, NPY1R, NR1H3, NR3C2, NR4A2, NSDHL, NSUN2, NTN3, NTN4, NUCB2, NUDT6, NUF2, NUP93, NUS1, NUTM2E, NXT1, OAS1, OAS2, OAZ3, OBSL1, ODAM, ODC1, OGDHL, OIT3, OLFM2, OOEP, OR2A4, OR7D2, OSGEP, OTOF, OXER1, P2RX7, P2RY12, PABIR3, PAK1, PAK1IP1, PANK1, PANK3, PANX1, PAPPA, PARD3B, PARK7, PARL, PARP4, PASK, PATJ, PBDC1, PBRM1, PBX4, PCBP3, PCDHAC1, PCDHGA10, PCDHGA8, PCDHGA9, PCDHGB3, PCDHGB5, PCLAF, PCLO, PCNX3, PCP4, PCTP, PCYOX1, PCYT2, PDAP1, PDCD10, PDCD5, PDE2A, PDE4DIP, PDE6G, PDE7B, PDF, PDGFRL, PDHX, PDIA3, PDK2, PDK4, PDXK, PDZK1, PECR, PEG10, PES1, PFDN2, PGAP4, PGBD1, PGBD5, PGLYRP2, PHC2, PHETA1, PHF5A, PHF6, PHKB, PHKG1, PHKG2, PHLDA2, PHOSPHO2, PHYH, PID1, PIERCE1, PIEZO2, PIGA, PIGBOS1, PIGN, PIGQ, PIM1, PIM3, PIMREG, PINX1, PIP4K2B, PIP5K1C, PITPNM3, PKIB, PKLR, PKNOX1, PKP4, PLA2G12A, PLA2G15, PLA2G7, PLAAT4, PLCB3, PLCD1, PLCG2, PLD3, PLEK2, PLEKHA2, PLEKHM3, PLIN2, PLIN3, PLK3, PMAIP1, PMM2, PNPLA3, POC5, POFUT3, POGLUT2, POLE3, POLE4, POLR2H, POLR2I, POLR3GL, POMP, PORCN, PPA1, PPAN, PPARD, PPFIBP1, PPIB, PPIF, PPIL1, PPM1H, PPP1R10, PPP1R3F, PPP1R3G, PPP2R1A, PPP4C, PPP6C, PRAMEF15, PRC1, PRCP, PRH1, PRIMA1, PRKAA2, PRKAB2, PRKACB, PRNP, PRPF18, PRPF19, PRPF38B, PRR11, PRR13, PRR4, PRR5, PRRX1, PRXL2A, PSAP, PSMA6, PSMB3, PSMB4, PSMB6, PSMC4, PSMC5, PSMG1, PSMG2, PSPC1, PSPH, PTCHD3, PTGDR, PTGES, PTGIR, PTGR1, PTK2B, PTMA, PTPN4, PTPRB, PTPRH, PTPRM, PTPRO, PTPRT, PTPRZ1, PTRH2, PTX3, PUM3, PUS1, PUS10, PUS7, PVALB, PWWP3B, PXMP4, PYCR3, PYHIN1, PYROXD2, QTRT2, R3HDM4, RAB1A, RAB20, RAB42, RAB8B, RABAC1, RABGGTB, RABL2A, RACGAP1, RADX, RAG1, RAMAC, RAMP1, RAN, RANGAP1, RAPGEF2, RAPGEF4, RAPGEF5, RAPH1, RARA, RASD1, RASEF, RASL11A, RASSF6, RASSF9, RBAK-RBAKDN, RBL2, RBM28, RC3H1, RCE1, RDH16, RDH5, RDM1, REEP1, REEP6, RELN, REPS2, RESF1, REXO2, RFFL, RFX7, RGS16, RHEX, RHOBTB1, RHOD, RHOJ, RIC8B, RIOK1, RNASEL, RNF126, RNF181, RNF186, RNPEP, ROM1, RORB, RPF1, RPH3AL, RPL18, RPL18A, RPL23A, RPL26, RPL26L1, RPL28, RPL36, RPL36AL, RPL8, RPLP0, RPS12, RPS13, RPS16, RPS2, RPS21, RPS27A, RPS28, RRBP1, RRM2, RRP1, RRP12, RRP15, RRP7A, RRP9, RTKN, RXYLT1, S100P, SACK1D, SARM1, SAXO6, SBDS, SBF2, SC5D, SCAND1, SCAP, SCARB2, SCG5, SCGN, SCPEP1, SDAD1, SDC2, SDC3, SDC4, SDF2L1, SDS, SEC16B, SEC23IP, SEC61B, SEC61G, SEH1L, SELENOP, SELENOS, SEMA4G, SEMA6A, SEMA7A, SENP7, SERPINA3, SERPINA4, SERPINB8, SERPINE1, SERTAD2, SETD6, SF3B2, SF3B4, SF3B5, SF3B6, SGCB, SGK1, SH2D5, SH3BGRL2, SH3RF3, SHANK3, SHB, SHC4, SHLD2, SIGLEC12, SIK1, SIPA1L1, SIPA1L2, SIRPA, SIVA1, SLC10A1, SLC14A1, SLC16A12, SLC16A13, SLC16A7, SLC20A1, SLC22A1, SLC22A31, SLC22A4, SLC25A1, SLC25A20, SLC25A25, SLC25A28, SLC25A30, SLC25A42, SLC2A1, SLC2A4RG, SLC2A6, SLC30A10, SLC30A7, SLC31A2, SLC34A2, SLC35F3, SLC35F6, SLC37A2, SLC37A3, SLC38A4, SLC39A1, SLC3A2, SLC49A4, SLC50A1, SLC51A, SLC51B, SLC5A6, SLC61A1, SLC7A1, SLC7A7, SLC7A8, SLC9A2, SLCO2B1, SLF1, SLFN11, SLX9, SMARCD2, SMC6, SMIM12, SMN1, SMN2, SMPD2, SNORC, SNRPA1, SNRPB, SNRPG, SNX29, SOCS1, SOCS3, SOD2, SORBS3, SORD, SORL1, SPATA18, SPATS2, SPATS2L, SPESP1, SPHK1, SPICE1, SPINK5, SPOCK3, SPRTN, SPTBN2, SQLE, SQOR, SRA1, SRD5A3, SREBF1, SRGAP2, SRGAP2C, SRM, SRPRB, SRR, SRSF2, SRSF3, SRSF5, SS18, SSBP1, SSH2, SSR4, SSRP1, ST6GALNAC5, STAB1, STAB2, STARD8, STEAP4, STIMATE, STK11, STRADA, STX16, STX7, STXBP1, SUCLG1, SUCNR1, SULF2, SULT1B1, SULT1C2, SULT1E1, SULT2A1, SURF2, SUSD3, SV2B, SVIP, SWSAP1, SYCP1, SYNGR2, SYNPO2, SYPL1, SYVN1, TAF9, TAGLN2, TAGLN3, TANC2, TARBP1, TAT, TATDN3, TAX1BP3, TBC1D19, TBC1D4, TBC1D9, TBX3, TCF20, TCTN1, TEAD1, TEAD2, TEAD4, TEK, TENT4B, TENT5A, TEX15, TEX2, TFPI, TGFBR3, THADA, THBS1, THNSL1, THNSL2, THOC3, TIMM10, TIMM23, TIMM23B, TIMM9, TIMP1, TIMP2, TIPE3, TLCD2, TLCD4, TLE3, TLN2, TM4SF18, TM6SF2, TM7SF2, TM7SF3, TM9SF3, TMED6, TMED9, TMEM116, TMEM139, TMEM147, TMEM154, TMEM169, TMEM170B, TMEM177, TMEM185B, TMEM242, TMEM245, TMEM44, TMEM52, TMEM63A, TMEM63B, TMEM70, TMOD1, TMSB4Y, TMTC2, TMX4, TNFAIP6, TNFRSF12A, TNFRSF17, TNIP2, TNK2, TNNI1, TNNI2, TNRC6B, TOE1, TOM1, TOMM40, TOMM40L, TOMM5, TOMM6, TOP2A, TPGS2, TPT1, TRANK1, TRAPPC12, TRAPPC9, TREM2, TRIB1, TRIM8, TRMT1L, TRMT2B, TRMT6, TRMT61A, TRPC5, TRPM7, TRPV3, TRPV4, TSG101, TSPAN10, TSPAN7, TSPYL2, TSR1, TTC21B, TUBB4B, TULP4, TUSC1, TXNDC16, TYMP, TYMS, TYW5, U2AF1, UBA7, UBAC2, UBALD1, UBE2D2, UBE2M, UBE2T, UBE2Z, UBIAD1, UBXN10, UBXN6, UBXN7, UCHL3, UCK1, UCK2, UFD1, UGT1A10, UGT1A3, UGT1A5, UGT1A6, UGT1A9, UGT2A3, UHMK1, UHRF2, UMPS, UNG, UPP1, UQCC4, USB1, USE1, USP18, USP36, USP48, USP51, USPL1, UTP11, UTP4, UTS2B, VASN, VAV3, VEGFA, VILL, VPS16, VPS41, VPS8, VSIG4, VSX1, VWA1, VWA8, WASHC3, WBP1L, WDR31, WDR35, WDR43, WDR44, WDR45, WDR45B, WDR48, WDR55, WDR74, WDR91, WNT2, WNT5B, WTAP, XDH, XIAP, XIRP2, XKR8, XRRA1, YIPF6, YRDC, YWHAB, YWHAE, ZBED3, ZBTB11, ZBTB33, ZBTB46, ZBTB47, ZC3H10, ZC3H11A, ZC3H12A, ZCCHC10, ZCCHC2, ZDHHC9, ZFAND2A, ZFC3H1, ZFP14, ZFYVE26, ZKSCAN3, ZMYM4, ZNF117, ZNF124, ZNF138, ZNF16, ZNF165, ZNF182, ZNF248, ZNF251, ZNF274, ZNF333, ZNF366, ZNF41, ZNF419, ZNF425, ZNF440, ZNF445, ZNF446, ZNF460, ZNF510, ZNF524, ZNF593, ZNF607, ZNF618, ZNF622, ZNF671, ZNF680, ZNF697, ZNF699, ZNF780A, ZNF786, ZNF91, ZNHIT2, ZNHIT3, ZNRD2, ZP3, ZSCAN26, ZSCAN30
Column: 12967_2022_3734_MOESM3_ESM.xls-Annotation-MyList
Caption: genes. Next, the KEGG and GO enrichment analyses were performed in Metascape (Additional file **3**)  Additional file 3: Table S3. Results of GO enrichment on differentially expressed genes from RNA-seq data

Genes (1208): AAK1, AAMP, ABCA1, ABCB6, ABCC10, ABCG2, ABT1, ACADS, ACADSB, ACOT12, ACOT2, ACOT4, ACOT8, ACP1, ACSM2A, ACTMAP, ACTR3C, ADAM20, ADAMTS1, AFDN, AGO3, AGTR1, AHCYL1, AIDA, AIMP1, AKR1C8, AKT1, ALG13, ALMS1, AMDHD1, AMN, ANAPC13, ANGPT2, ANGPTL4, ANKAR, ANKH, ANKRD16, ANKRD36B, ANKRD37, ANKRD44, ANP32A, ANP32E, ANTXR2, ANXA10, AOC1, APLP2, APMAP, APOBEC3F, APOF, APPBP2, AREG, ARF1, ARF6, ARFIP2, ARHGAP17, ARHGDIA, ARID1A, ARL5B, ARMC10, ARMCX3, ARPC5, ARRDC1, ASGR1, ASMTL, ASNSD1, ATAD2, ATF3, ATF4, ATF7, ATF7IP, ATG101, ATG2A, ATL3, ATM, ATN1, ATOSB, ATP1B1, ATP5F1D, ATP5MGL, ATP5PF, ATP6V1F, ATR, ATXN2, ATXN7, ATXN7L1, AURKAIP1, AUTS2, AVPI1, AXIN1, AZIN1, BAG5, BAGE3, BAGE4, BAGE5, BANF1, BAZ2A, BAZ2B, BCL2L1, BCL2L13, BFAR, BLNK, BLOC1S6, BLTP1, BMP10, BORA, BORCS5, BPNT2, BPTF, BRCA2, BRD10, BRD3, BROX, BTBD6, BTBD7, BUD23, BZW1, BZW2, C11orf58, C17orf58, C1orf54, C21orf91, C2CD2, C2CD3, C4BPB, C6orf136, C6orf163, C6orf47, C9orf72, CA5B, CACHD1, CACNA1D, CADM1, CALCOCO2, CANX, CAP2, CAPS2, CAPZB, CARF, CASP10, CATSPERE, CBLB, CBX3, CBX5, CBX7, CBY1, CCAR1, CCDC159, CCDC30, CCDC43, CCDC71L, CCDC9, CCM2, CCN1, CCNA2, CCS, CCT2, CD14, CD52, CD82, CDC34, CDC50A, CDK10, CDK11B, CDK4, CDK5RAP2, CDK5RAP3, CDK9, CDKN1B, CDKN2AIP, CDO1, CDON, CDV3, CEBPB, CEBPD, CENPF, CENPV, CEP112, CEP164, CEP192, CEP295, CFAP418, CFAP44, CFB, CFHR5, CFL2, CHD9, CHMP1B, CHMP2A, CHMP6, CHTF8, CIAO2A, CIITA, CITED4, CLASP2, CLCN4, CLDN12, CLEC16A, CLP1, CLPP, CLPX, CMTM6, CNBP, CNN3, CNOT8, CNPY3, COA3, COA6, COPS6, COQ10B, COQ5, COQ7, COQ8A, COQ9, COX14, COX5B, COX7A2, COX8A, CPD, CPEB3, CPLANE1, CPN1, CPOX, CPSF4, CPTP, CREBL2, CRNKL1, CSNK2B, CSTF2, CSTF3, CTDSP2, CTR9, CTSF, CTSK, CTSL, CTTN, CUEDC2, CXCL2, CYB5D2, CYC1, CYP26A1, CYP27A1, CYP2B6, CYP2R1, CYP7A1, CYP7B1, DCAF16, DCUN1D3, DDX1, DDX18, DDX19B, DDX20, DDX23, DDX24, DDX27, DDX42, DEDD2, DEK, DENND2D, DEPDC7, DET1, DHODH, DHPS, DHX9, DIABLO, DIP2A, DIRAS3, DLST, DMAC2L, DMTF1, DNA2, DNAJC11, DNAJC12, DNAJC17, DNTTIP1, DOCK1, DOCK5, DOLK, DRG2, DTL, DTNB, DTX1, DUS2, DUSP10, DUSP14, DUSP16, DUSP5, DUSP6, DXO, DZIP1, EAF2, ECE1, ECHDC3, ECI2, EDEM2, EDN1, EEF1D, EFCAB11, EGLN1, EGR1, EGR3, EID1, EIF2B2, EIF3B, EIF3D, EIF3G, EIF3I, EIF3L, EIF4B, EIF4G3, EIF4H, EMC10, ENSA, ENTPD6, ENTR1, EOLA2, EP300, EPAS1, EPHA2, EPS15L1, ERICH1, ERLIN1, ERV3-1, ESR1, ESS2, ETF1, ETFB, ETHE1, ETS2, EVA1A, EXOC8, EXOSC5, F10, FAAP100, FABP4, FAM107B, FAM110C, FAM111B, FAM117B, FAM193A, FAM32A, FAM3C, FAM50A, FAM50B, FAM78B, FAM8A1, FASTKD4, FAT1, FAT4, FBH1, FBL, FBXO17, FBXO21, FBXO45, FBXO48, FERMT2, FH, FIGN, FKBP2, FLAD1, FMO1, FMO5, FNBP4, FNIP2, FOS, FOSB, FOXA2, FOXD3, FRMD4B, FRYL, FST, FUBP3, FUCA1, FUOM, FXR1, GAB1, GABARAPL1, GABBR1, GABPB1, GADD45B, GADD45G, GALE, GALNT1, GALT, GATA5, GATAD1, GATAD2A, GBP2, GCAT, GCDH, GCLM, GCNA, GDF7, GFER, GID8, GIT2, GLCE, GLYCTK, GMCL1, GNL2, GNPNAT1, GPANK1, GPAT3, GPATCH11, GPATCH8, GPR18, GPR21, GPR52, GPRC5C, GRIA3, GRK5, GRTP1, GSKIP, GSTCD, GTF2F1, GUCD1, H2BC14, H6PD, HACD3, HACD4, HAGH, HAL, HARS1, HBEGF, HCAR2, HCCS, HDAC11, HDGF, HDHD3, HDHD5, HDLBP, HECTD4, HEY2, HGS, HINT2, HINT3, HIP1, HIPK1, HIPK3, HIVEP1, HK3, HMBS, HMCES, HMCN1, HMG20B, HMGCL, HMOX2, HNRNPA0, HNRNPU, HOGA1, HOMER2, HOOK1, HOXA4, HPRT1, HPS6, HS3ST3B1, HSBP1, HSCB, HSD11B1, HSD17B2, HUWE1, IARS2, ICE2, IER2, IFT46, IFT54, IFT70A, IGF1, IGFBP1, IGFBP2, IKBKG, IKZF4, IL15, IL1RN, IMP3, IMP4, INO80C, INO80D, INPP1, INTS10, INTS11, INTS14, INTS3, IRAK2, IRF2BP2, IRF2BPL, IRF5, IRF6, IRF8, IRS2, ISOC2, IVD, JAGN1, JDP2, JOSD1, JUN, JUNB, JUND, KANSL1, KAT5, KAT8, KAZN, KCNA10, KCNK1, KCTD11, KCTD5, KCTD7, KDM7A, KHDC4, KIAA0753, KIAA0825, KLF4, KLF8, KLF9, KLHDC3, KLHDC8B, KLHDC9, KLHL15, KLHL2, KLHL29, KLRG1, KMT2A, KMT2C, KMT2E, KPRP, KSR1, KTN1, KYNU, LAMA3, LAMA5, LAMP3, LAS1L, LATS1, LBR, LDB1, LDLR, LGMN, LMNA, LONRF1, LPL, LPP, LPXN, LRIG2, LRRC37B, LSM1, LY6G5B, LYAR, LYST, LZIC, LZTS2, MACO1, MAFK, MAK16, MAOB, MAP10, MAP2K4, MAP3K4, MAP4, MAPRE1, MAST3, MAST4, MAT2B, MBD6, MCAT, MCCC2, MCL1, MCMBP, MED11, MED28, MED29, MET, METTL23, METTL25, MFSD1, MGST2, MICA, MICAL3, MIMS2, MKI67, MLLT10, MLLT6, MLYCD, MMAA, MMUT, MOAP1, MORN1, MPHOSPH10, MPHOSPH9, MPI, MRC1, MRFAP1, MRPL16, MRPL20, MRPL37, MRPL38, MRPL4, MRPL40, MRPL44, MRPL58, MRPS2, MRPS26, MRPS34, MRPS35, MRPS7, MSANTD2, MSL1, MSL2, MSN, MSS51, MTA2, MTCH1, MTDH, MTHFD1, MTHFR, MTMR14, MTX2, MUC20, MUL1, MVB12B, MXI1, MYBBP1A, MYBL1, MYC, MYDGF, MYSM1, N4BP2L2, NAB1, NAB2, NADSYN1, NAIP, NAMPT, NAPA, NAPB, NAPG, NAXD, NBN, NCBP2AS2, NCK1, NCOA6, NDUFAF2, NDUFS1, NECAB3, NEK1, NELFB, NELFCD, NENF, NFAT5, NFE2L2, NFU1, NHERF2, NHP2, NHSL1, NIP7, NIPAL1, NIPSNAP2, NMRAL1, NMT1, NNMT, NOB1, NOL12, NOP53, NPFF, NPL, NPR1, NPRL2, NR1H2, NR4A1, NR4A2, NSD1, NSD2, NSMCE3, NT5C3B, NTMT1, NUBP2, NUCB1, NUDC, NUDT16, NUMB, NUMBL, NUP210, NUP214, NUSAP1, NXN, NXT2, OAZ2, ODC1, OGFOD3, OLIG2, OS9, OSBPL2, OTUD1, OXSM, P2RX4, PABIR2, PACSIN3, PALM3, PAN3, PANX1, PARD3B, PARK7, PARP1, PBDC1, PC, PCDHA4, PCED1A, PCGF3, PCGF5, PCGF6, PCID2, PCYT2, PDCD11, PDCD5, PDE4D, PDHA1, PDIA5, PDIA6, PDLIM5, PDPK1, PEAK1, PEBP1, PEX10, PEX5, PFDN2, PFN1, PGD, PGRMC2, PHACTR4, PHC1, PHC3, PHF13, PHF21A, PHLDA1, PIAS3, PIEZO2, PIGF, PIH1D1, PIK3AP1, PIK3C2B, PIN1, PIWIL4, PKIG, PLEKHA4, PLEKHA7, PLEKHH1, PLEKHH2, PLK3, PLOD2, PLPP6, PLS1, PLSCR4, PMM1, PMPCA, PNISR, PNPLA8, PNRC2, POGK, POGZ, POLR1C, POLR1E, POLR2C, POLR3GL, POLR3H, POMT1, POPDC2, PPARGC1A, PPP1CB, PPP1R15A, PPP1R15B, PPP2CB, PPP3CB, PPP4C, PPP4R2, PPP6R2, PRDX5, PRKACA, PRKAR1A, PRKAR2A, PRLR, PRMT1, PRMT5, PRNP, PROC, PROS1, PRPF19, PRPF31, PRPF6, PRR11, PRR12, PRR13, PRRC2C, PSMB5, PSMC3, PSPC1, PTBP2, PTP4A2, PTPN3, PTPN6, PURB, PWP1, PXDC1, PYHIN1, QTRT1, QTRT2, R3HCC1L, R3HDM1, RAB17, RAB27A, RAB37, RABGAP1, RACGAP1, RALB, RALGPS1, RAMP2, RANBP1, RASA2, RASAL2, RASGEF1B, RASIP1, RB1CC1, RBM14, RBM26, RBM3, RBM33, RBM45, RBM4B, RBM8A, RBPMS, RCAN1, RCOR3, RER1, RETREG1, REX1BD, REXO2, RFC5, RFX7, RGS1, RHOB, RHOBTB1, RHOU, RHPN2, RILP, RILPL2, RIOX1, RIPK4, RLIM, RND3, RNF114, RNF126, RNF128, RNF141, RNF148, RNF152, RNF168, RNF213, RNF38, RNF40, RNF43, RNF44, RPAP2, RPL15, RPL3, RPLP0, RPS2, RRAGD, RRBP1, RRP1, RSL1D1, RSRC1, RSRP1, RTCB, RTN3, RUFY2, RUNDC3A, RUNDC3B, S100A10, S100PBP, SAMD12, SAMD5, SAMTOR, SANBR, SAP130, SART1, SASS6, SAT2, SCAF8, SCAND3, SCARF1, SCGB2B2, SCMH1, SCN8A, SCYL1, SDCCAG8, SDE2, SDF2, SDR42E1, SEH1L, SELE, SELENOI, SEMA6D, SENP2, SEPHS2, SERINC1, SERPINB8, SERPINE1, SERTAD1, SET, SETD4, SETD5, SETD7, SETDB1, SETMAR, SFMBT1, SFSWAP, SGMS2, SGSM3, SH3BP5, SHB, SHH, SHPRH, SIPA1L3, SIRT3, SIRT6, SIVA1, SLBP, SLC19A2, SLC1A1, SLC22A10, SLC22A5, SLC25A25, SLC25A32, SLC25A4, SLC27A4, SLC30A1, SLC35B2, SLC37A4, SLC38A2, SLC39A1, SLC39A8, SLC3A2, SLC9A6, SLFN12L, SLU7, SLX4, SLX4IP, SLX9, SMAD2, SMCHD1, SMG1, SMG6, SMG7, SMIM15, SMU1, SMYD2, SNAPC3, SNAPC5, SNIP1, SNRPA, SNW1, SNX9, SOCS2, SOCS3, SORBS2, SOS1, SOWAHC, SOX6, SPAG16, SPAG7, SPATA31G1, SPOUT1, SPR, SPRY2, SPRY4, SQOR, SRF, SRP68, SRP9, SRRM2, SRXN1, SSH1, STARD7, STAT6, STEEP1, STK16, STK38, STK40, STOML2, STUB1, STXBP5, SUFU, SUGP2, SUMF2, SURF1, SYF2, SYNCRIP, SYNE3, TAF15, TAF7, TAMM41, TAS2R10, TAS2R13, TAS2R19, TAS2R20, TAS2R3, TAS2R31, TAS2R4, TAS2R45, TAS2R50, TBCB, TBL3, TBX19, TCAF1, TCEAL4, TCIM, TCN2, TCP11L2, TEAD3, TECR, TEFM, TENT5A, TENT5C, TEP1, TERF2IP, TET2, TEX264, TFAM, TFB2M, TFPT, TGDS, THAP4, THOC6, THSD7A, THTPA, THUMPD1, TIA1, TIMM8B, TIPARP, TMCO6, TMEM106A, TMEM120A, TMEM120B, TMEM169, TMEM192, TMEM222, TMEM45A, TMX4, TNFRSF10B, TNKS, TNRC6A, TNRC6C, TNS1, TOB2, TOE1, TOM1L1, TOMM34, TOP1MT, TOR1AIP2, TOR1B, TOX, TPD52L2, TPI1, TPST1, TPT1, TRA2A, TRAF3IP3, TRAP1, TRAPPC3, TRIB1, TRIB3, TRIM15, TRIM2, TRIM26, TRIM44, TRIM66, TRMT1, TRMT13, TRMT9B, TSLIG3A, TSN, TSPAN1, TSPAN9, TSR2, TTC17, TTC21A, TTC22, TTC28, TTC6, TTC7B, TTC9C, TTLL5, TTN, TUBG2, TUSC2, TXN2, TYROBP, U2AF2, UAP1, UBA2, UBAC1, UBE2L3, UBE2S, UBE2T, UBL3, UBL4A, UBL5, UBN2, UBR7, UBTF, UBXN6, UBXN8, UGT2A3, UHMK1, UIMC1, UPP1, UQCR11, USE1, USF1, USP38, USP5, USP6NL, UTP18, UTP3, VAMP7, VASP, VBP1, VCPIP1, VMA21, VMAC, VPS13B, VPS53, WASF1, WDR27, WDR43, WDR55, WDSUB1, WEE1, WIPF1, WNK1, WRNIP1, XAB2, XCR1, XPNPEP1, YDJC, YES1, YIPF4, YIPF6, YJU2, YLPM1, YME1L1, YPEL2, YPEL5, YRDC, YY1AP1, ZBED5, ZBTB10, ZBTB20, ZBTB38, ZBTB7A, ZC2HC1C, ZC3H12A, ZC3HAV1, ZCCHC14, ZCCHC4, ZDHHC21, ZEB2, ZER1, ZFAND5, ZFC3H1, ZFP36, ZFYVE19, ZFYVE26, ZFYVE27, ZKSCAN8, ZMAT2, ZMAT5, ZMYM5, ZNF107, ZNF121, ZNF138, ZNF142, ZNF169, ZNF195, ZNF226, ZNF235, ZNF236, ZNF248, ZNF274, ZNF277, ZNF280C, ZNF292, ZNF320, ZNF337, ZNF345, ZNF436, ZNF552, ZNF57, ZNF585A, ZNF586, ZNF605, ZNF622, ZNF630, ZNF684, ZNF70, ZNF774, ZNF782, ZNF829, ZNF830, ZSCAN26, ZXDC, ZZEF1
Column: 12967_2022_3734_MOESM6_ESM.xlsx-Annotation-MyList; 12967_2022_3734_MOESM5_ESM.xlsx-Annotation-MyList
Caption: To further screen out the candidate genes involved in lipid metabolism, we choose the GSE159**6**  Additional file 6: Table S6. Results of GO enrichment on differentially expressed genes from GSE159676 datasets

Paper: PMC9664664 (part 1 of 2)
